Source: Rummagene, which extracts columns of genes from supplementary tables. Genes are given as human symbols even where the study used another organism, and not in the table's order.

Genes (6): RBM15B RBM25 HDAC2 RBMS3 RBM15 RBM47
Column: mmc1.xlsx-Sheet1-Correlate_two_genes_in_R2_databas

Genes (66): RC3H1 RBM28 RBM41 RBM46 RBMY1D RBM34 RBM23 RBM6 RBMXL2 RBM14 RAVER1 RBM19 RNPS1 RBM45 RBMY1J RBM22 RBFOX2 RBM20 RBM42 SCAF8 RBM3 RBMY1B RBM4B RBM33 RBM12 RBPMS2 RC3H2 RBM24 RBMY1A1 RBM26 RBM27 RBM12B RBMXL3 RCAN2 RBM47 RNF113A RBM11 RBMS3 RBM44 RALYL RBM25 RBM7 RBMY1F RBM17 RBMS1 RBM5 RBMX2 RBMS2 RBM4 RALY RBM43 RBM15B RBM15 RBM18 RBMXL1 RDM1 RNF113B RAVER2 RBM38 RNPC3 RBPMS RBM39 RBM10 RBMX RBMY1E RBM8A
Column: mmc4.xlsx-Sheet1-Dateset2

Genes (316): MYH10 FUS PUM2 NUDT21 GRSF1 MECP2 PCBP2 RBMS2 CELF3 IREB2 RBM15 CDC40 DND1 DHFR DPPA5 RPS14 LARP1 RBMS1 CASC3 HNRNPK RPS3A YTHDF1 RBM14 C1QBP PARN RBMXL2 LARP4 ELAVL3 RBM5 HNRNPA2B1 LUC7L2 MSI1 GEMIN5 THOC5 EDC3 DHX36 SECISBP2 QKI NUDT16 RNF20 RARA PTBP3 TPR SHFL RBM4 RPS5 DCP1B EIF3A ZNF385A ZC3H12B PURB SHMT2 BOLL RBM24 HNRNPL RBPMS2 PABPC4 RBM20 DAZ2 PCF11 EIF3D RBMXL3 CALR NOVA1 RBFOX1 CPSF6 RPL13A NUCLEOLIN XPO5 CSTF2 ZAR1 LSM14B TSN EIF4ENIF1 CPEB3 PABPC1L2B THOC2 CLUH SRSF1 SRSF6 ZFP36L1 ALYREF SRSF5 G3BP2 NOVA2 RPL24 SNRNP35 DENR PKM SNRNP70 HSP90AA1 CIRBP NANOS2 PABPC1 RBM25 NOCT ARC FMR1 MBD2 METTL14 MEX3D CPEB1 SLBP PPIE CELF2 NANOS1 RBM47 TIAL1 DXO PAIP2 FUBP1 PIWIL1 FSTL1 SECISBP2L NCBP1 APOBEC1 RSL1D1 DDX5 RPS26 ZC3H12A DAZL DCP1A SERBP1 ETF1 KHSRP SHMT1 AGO2 MARF1 G3BP1 FUBP3 EXOSC9 TUT1 NCBP2 PABPC3 RPL41 MSI2 CNBP ESRP2 AUH TDRD7 SNRPC NYNRIN SYNCRIP EIF4A3 TACO1 DAZAP1 PCBP1 CPSF7 SF3B1 TEX13C RNF40 DAZ1 CARHSP1 TP53 CPSF1 SAMD4B LUC7L3 HYDIN A1CF JRK IGF2BP3 NXF1 HDLBP PEG10 ELAVL1 ZC3H12C KHDRBS2 SLC4A1AP IGF2BP2 YTHDF3 EIF4G3 GNL3 EXOSC8 HNRNPA0 RPS7 RBMS3 DDX3X YBX3 ANGEL2 KHNYN RPL5 SF1 ZNF638 CSTF3 EIF4A1 MRPL13 PARK7 RPS3 TARDBP ADARB1 RPS2 SRRM3 SF3B6 EIF2A NSRP1 PUM1 DHFR2 PABPC1L2A PTBP1 LARP4B MRPS7 RPL35 HNRNPU RBM4B RC3H1 LIN28A TEX13D LUC7L NCBP3 TEX13B YTHDC1 ZFP36 PUM3 ELAVL4 PCBP3 KHDRBS3 CELF4 RPS13 SRRM4 RNPS1 STRAP ZCCHC13 ZC3H12D LARP6 SUPT5H ESRP1 YBX1 FXR1 PABPC5 RBMX MYEF2 TRA2B FECH YTHDF2 ZFP36L2 SAMD4A LRPPRC HNRNPM DDX17 SRRM2 NHP2 PIWIL2 RBM46 TEX13A LARP7 SLPI HNRNPR ELAVL2 EEFSEC RPL26 ZAR1L FXR2 HNRNPC UTP23 CPEB4 EIF2S2 FYTTD1 ILF3 SCAF8 PABPC1L CPEB2 HNRNPD NANOS3 RIDA PABPC4L RBMY1A1 MRPS11 KHDRBS1 POLDIP3 ACO1 TIA1 SPEN CELF5 UPF3B SRBD1 PPP1R8 RPL7 METTL3 HNRNPAB CRYZ SRSF4 UPF3A UNK EXOSC4 CSDC2 RBFOX3 LSM14A NUP98 PCBP4 RBM15B CSTF2T CCT5 N4BP1 SNIP1 RBM8A TAF15 HNRNPLL TYMS DDX6 SSB CELF1 MRPL12 RBFOX2 EIF4G2 IGF2BP1 DAZ4 DHX33 AQR CHTOP EIF4G1 DHX9 DAZ3 RBM42 CELF6 PTBP2 RBPMS
Column: mmc4.xlsx-Sheet1-Dateset43

Paper: PMC12516541
